Gene lists read by software from the paper's tables and supplementary files (Rummagene). Names were converted to human gene symbols, whatever the organism studied; row order is not kept.

Genes (1709): IDH3A RSU1 EIF4A3 SRP9 SLC25A3 EIF2S2 RBM27 SURF4 FAF2 AGL PAPOLA MTCH2 CCDC124 SSR1 SND1 HSPA4L OCIAD1 IPO9 RPS24 NOP2 SNX2 TRIM25 POLA2 GAP43 NAA15 CHORDC1 PPAT CYCS IGF2BP1 HSD17B4 KPNB1 EIF3D GNPDA1 RPS11 SRP54 YTHDF2 HMBS SEC23IP ADI1 SYMPK RPL27 PRDX1 PPP1R8 LRRC47 NPM3 ANP32B EIF2S1 YWHAG HMGB1 RPL3 EXOSC10 SPCS2 PSMC2 TPT1 ACOT7 NQO2 RTCB PRDX4 MTREX NSF PTMA PRKAR2A AKR1A1 LUC7L3 FLNB STOML2 GRHPR ECI1 STT3A RPN1 KRT1 HSPE1 CARM1 MORF4L2 ACTR3 RWDD1 ATP5F1C MBD3 HDGFL2 TALDO1 YWHAB TRAPPC3 PRPF40A NCDN TXNRD1 SET DIAPH1 SUMO3 AASDHPPT SERPINH1 STMN1 SCP2 RARS1 PSPC1 ISOC1 GMPPA CDC73 TTC1 SKP1 NCAPG HDAC2 PRDX3 POLDIP3 AARS1 HSPH1 ACAD9 FARSA TSR1 CNPY2 RAVER1 IDH3B GSTK1 SNX5 EML4 VWA3B MRPS22 TLE3 ABCF2 ATP6V1G1 LSM2 CPSF1 RAB10 TUBA1A RPL35 UBE2A GSS HSPBP1 TWF1 FARSB ACAT1 FAIM TTLL12 EIF2B1 SNRNP40 NT5C2 TXNDC5 NOB1 HSD17B10 BTF3 GNB1 USP9X SRSF2 IDH2 NANS CCNB1 RDH11 PCBD1 CSTB YWHAH CDC37 IARS1 ACOT13 PHB2 MT-CO2 DHX40 EIF6 TRMT112 ACTG1 NAA25 CDV3 HNRNPUL1 SDHB NDUFB3 RPL36 PFKP CNOT1 AP2B1 CYP51A1 U2SURP EEF1E1 ATP5F1B RBM17 BYSL RPL27A TARDBP CAT CCT6A RUVBL2 SLC25A24 TUBA1C UBE2O SACM1L ABHD10 DHX15 HIKESHI NDUFB6 HSP90AB1 AHCYL2 ACLY RNASEH2A EFTUD2 CAPN2 NDUFAF2 HAT1 SH3BGRL RPS17 ATP5PB ATG3 SNRPD1 POLR2E NDUFS7 THRAP3 DDX17 MRPL12 HNRNPA2B1 SERBP1 COX4I1 ANXA11 CYFIP1 MRPL50 EIF4H HEBP2 MAPK3 NUP107 RPL22 ILF3 SRP72 RBM14 TMEM38B DERL1 HADHA CETN2 USP10 ADAR RPS9 RNPS1 EWSR1 EIF2S3 EIF5 ELOC ATP1A1 ARF5 CAPZA2 UNC45A GTPBP1 PSAT1 NOSIP PSMA5 SLC7A5 RPS13 PRPF4 SLC25A6 MAIP1 GDI1 RRP1B ELP1 PSME3 ACAA2 SCAMP3 MAT2A TPR TIMM50 GEMIN4 CTPS1 TOMM22 DCTN1 AP3S1 PPP2CB NCBP1 HMOX2 BID NUCKS1 AP1G1 TBCA LARP4 CDK5 CAPZA1 RPL10A PFKM TOLLIP SUCLA2 COMMD9 PSMD8 YBX1 ANXA6 ILKAP CFL2 GGH ATP5MK GNPNAT1 SF3B6 CAND1 SAE1 CCT5 PTBP1 EXOSC8 GNL3 SPR TIMM23 RPL10 TXLNA PSMB1 PSMB6 MTX2 FAM162A DDX5 PDIA4 SLC25A4 RPS20 BSG TRIP13 U2AF2 UBA2 RPN2 DHX36 C17orf75 XRCC5 WDR18 DAD1 BABAM2 USP39 PDCD4 PPP1R7 MYDGF RDX OAT GLS RPS4X JPT2 GNAI3 VAT1 RBM39 TOMM70 DHCR24 YBX3 NSFL1C MALSU1 ATP5PD NOC2L NUMA1 NELFB NUP37 USP5 COPS4 RPS18 SLC1A5 MRI1 TARS1 SNRPF APOA1 TOMM34 NT5DC2 SFPQ DHX9 RBM12 LUC7L PFDN4 COPS5 AK1 SNU13 CYC1 YARS1 DBN1 RAB11B ENO1 NHERF1 GSR FLNA SSBP1 TUBB HDLBP SLC7A1 PAFAH1B1 PGLS SAMM50 ATP6V1A RAB5B MCM6 SRM CERS2 CIRBP PSMD6 TOM1 HIBADH FABP5 NELFA AIP RPS7 ANKRD61 CBR1 ALB DHFR TMSB10 PRIM1 UBE2K RPSA HNRNPK THOC2 ELAC2 COPS6 NUP205 RPLP2 TLN1 HM13 NIF3L1 PABPC4 ATPAF1 PRPF31 RBM8A EIF3J SF3B4 TUBAL3 ISYNA1 CTNNBL1 SF3A2 GTF2I UBE2V2 STT3B HSPA4 RBM26 API5 LRRC40 TPI1 PDHB RPRD1B TMEM205 EIF2A SARS1 U2AF1 ATP5MF RAN CAPRIN1 JPT1 PTPN11 HNRNPA3 KRR1 HDHD5 GLOD4 FAH SEH1L NIPSNAP1 FH CLUH GLO1 CHMP4B WDHD1 LSM3 PYCR1 EPHX1 PPIH CSE1L IDE CPOX LMNB2 GMPS IPO4 TMED9 SMNDC1 ARPC4 ANP32E AP2M1 AHSA1 GCLM KPNA6 COPS3 PSMG1 NXF1 H2BC12 IPO11 ACADM HSPB1 NOLC1 EIF2B4 ARHGDIA LAMTOR3 SLC25A5 MDN1 UFD1 GTF3C3 IPO5 PSMA3 ILF2 TEX10 CNDP2 MOGS LAMTOR1 RPL37A ME2 GSTP1 SF3A1 VCL GET4 UBE2M NUP153 WARS1 SRRM2 NUP54 REXO2 RPL38 PHC2 EXOSC7 VARS1 PITRM1 PYCR2 TYMS SF3A3 EIF3C PDXK RPL7 CHTOP RPS26 CALU XPNPEP1 IMPDH2 CA2 CSDE1 YWHAQ ERP29 UBE2V1 ARF6 CANX ADSL PGM1 CMPK1 NUP43 AAMP GABARAPL2 NAA50 PSMD12 PPP1CA TUBB6 LANCL1 BCCIP SSR3 CBS RPA1 TRIR NUP210 CALD1 UAP1 TCP1 LRRC41 MAGED2 DHCR7 RAD23B RPS16 SNRPD3 PRKDC PGRMC1 CBFB EMC1 ECPAS HNRNPU DNAJC2 DARS2 UBA1 DIABLO CLPP PPIL4 FAU BZW1 SYAP1 AIFM1 TRAP1 TFG DYNLT1 NFS1 SMARCC1 HK1 HADH RPL28 SF3B3 ACP1 PABPC1 NPM1 FERMT2 ORC4 GANAB RPL19 ACTR2 EIF4A2 ABHD14B CLIC4 MRPS27 TUBB4A ACBD3 RCC1 PRKAR1A HUWE1 DOLPP1 DDX19B LOC102724023 RPL12 MRPL24 TXNL1 ATP6V1C1 ERO1A NSUN2 SOAT1 VIM AP1B1 PRIM2 HSPA5 PHGDH PREP LARS1 RPS5 STX12 RPL13 NASP CYB5B HNRNPC HSPA9 DCTN2 PARK7 HNRNPAB CLPB RPL14 RUVBL1 DUSP3 RPA3 NDRG1 TXNDC12 CPSF3 SEC24A CDC123 SEC11A RPL11 MIF EDC3 LRRC59 CUTA GRWD1 GARS1 POR RPL23 SRSF11 COPS7B PLCG1 DHX30 TXN PPP1CB ABCE1 ZMPSTE24 PAFAH1B3 PSMC3 PRPF19 TBCB NACA ALDOA HNRNPL SMU1 RAB2A MRPS34 RBM3 PRMT3 RANBP1 NUP85 PGRMC2 G6PD MARS1 SRSF1 GLA CPSF2 ATP5PO RANBP3 HLA-C MARCKS MAP2K2 MTPN HSPD1 PRMT5 FANCI RPS21 WBP2 DIS3 PSMB2 ACO1 RAD21 RFC3 RBBP4 RCOR3 MYBBP1A DDOST RPL26 SARNP AK4 AFG3L2 AGPS RPS12 GIPC1 GAPDH LARP1 ESYT1 HSP90AA1 APEH YTHDF3 TOMM40 CHCHD3 FAM50A NCAPD2 UBE2S BUB3 FKBP1A HSPA1B PPP4R3A TIAL1 RTRAF TPM4 HCCS STUB1 TMEM70 DNPH1 STIP1 VCP NOC3L UBXN1 EIF2AK2 NUP58 EEF1A2 PSME2 PUS1 NDUFS3 RPP40 PRMT1 NAPA NTPCR NPEPPS CTNND1 HNRNPD RPL23A PDHA1 EIF5A MYL6 CYB5A GDI2 LBR XPO5 RANGAP1 DFFA MPC2 SNAP29 PHB1 SRPK1 EIF4G1 RPL18A CPSF6 PAPSS1 COPG1 PPIF RPL7A PGAM5 CACYBP ALDH7A1 TRAPPC4 CHLSN MOB4 CSRP2 SEC61A1 NAP1L4 TBCE ZC3H15 CPNE3 IQGAP1 SMC4 RNF123 RHEB DRG1 ANXA7 SCAMP4 PPIA VDAC1 RRM1 TIMMDC1 NAF1 LDB3 NUDT5 CYRIB PUM1 ZYX PDLIM1 CDKN2A SOD2 LSM8 MRPL4 DNAJA1 NCAPH TIMM13 COPA PELO SEC22B VMP1 YARS2 NME2 RPL29 CCT4 PCNA ETFB EEF1B2 UQCRB PGM3 PFN1 PA2G4 PGD SH3GLB1 STK26 BANF1 HNRNPH1 VAMP3 EDC4 MYO6 DAZAP1 DYNC1I2 PPIL1 RPS2 GLMN HNRNPF ARPC3 PNP SKIC8 DSTN TUBB2A UQCRC1 TMX1 CAPZB NDUFV1 POLDIP2 EIF4EBP1 MOB1B TSN USP7 SCRN1 RPS15 RAB1A AK2 RHOA FIP1L1 DPCD ITPA POLR1C ARMC1 EIF4E MGST3 PSMD7 RACK1 RPL13A RCC2 KTN1 PPP6R3 FTH1 ANXA5 NONO NDUFA13 MPST SUMF2 DYNLL1 TMCO1 ECH1 FDPS FUBP1 MTA2 CAPNS1 PDCD6 BPNT1 DCAF7 EIF4G2 FIS1 RPL21 SORD AP1M1 MRPL46 KCTD12 POLA1 DNM1L SH3GL1 SMC3 WDR12 NUP214 ATP5F1D DNAJC9 RRP12 GOT2 PSMD13 EIF3E DDX46 ARL1 DNAJC7 CCNK CSK EHMT2 EIF3A MEA1 GYS1 UBE2T LMNA LSM4 VAPB EZR TUBG1 NOTCH1 DDB1 USO1 DRG2 EIF3F NUCLEOLIN CUL4B HIGD1A MYH10 SRP68 PRPF8 XRN2 IAH1 GGCT SF3B2 RIDA TCOF1 BLVRB RPL18 QRICH1 CSNK2B SMARCD2 PHPT1 COMT TSPYL1 TFRC UBAP2L HINT1 COPG2 SNRPC SNRNP70 SNRPB2 PPA1 GTF2F1 NAMPT EEF1A1 MRPS26 TSNAX SRSF4 SLIRP DCUN1D5 CSTF3 RPL22L1 SGTA RBBP7 PSMD3 MRPL13 CIAPIN1 LRPPRC EIF3L PRXL2A SLC3A2 PKM PSMF1 UBQLN2 COPB1 ERLIN2 RPAP3 DPM1 PUF60 GET3 DLD RBM25 SAAL1 TMPO RPL15 UQCRFS1 DCTN5 MCTS1 GALK1 PPT1 RAB7A DNMT1 SOD1 CBX3 MARCKSL1 G3BP2 RPS19 SSB PCK2 DPP3 ASNS TUFM CRYZ HAX1 OSBP PRKCSH TNPO1 CREG1 PRDX6 AKR1B1 NDUFS1 CFL1 GFPT1 HTATSF1 PRCC RECQL DNAJC8 RTN4 COPB2 RNPEP FTO ATP6V1E1 AHCY ABCD3 GRPEL1 DECR1 STRAP H1-2 NPLOC4 WASHC4 UBQLN1 PTGES3 NDUFB8 TUBB4B OTUB1 MPI DDX21 PRDX2 RPL35A TMED4 DCPS DDX47 SF3B1 KIF5B TSR2 RER1 THOP1 ITGB1 LTA4H MLEC RAC2 COPE CUL1 DDX18 ACTN1 MATR3 HYPK PNN TFAM MRPS23 COX5B LUC7L2 PGM2 DPYSL2 PAWR ADRM1 LETM1 NDUFA12 POLR2H SF1 SLC25A13 NSDHL CLIC1 SART1 MSN NAA10 CCAR1 KHSRP LMNB1 IDH1 CRK IPO7 NUDT16 SPTBN1 BAG6 GPI ADH5 TARS2 ENAH MAGOHB SMARCA4 CCT3 NUTF2 RPL17 FKBP3 SAR1A DCXR SRP14 HIBCH MCM7 COPS2 RPS8 EPB41L2 MAPRE2 GPS1 RPS15A XPO7 PRPF3 TSLIG3A GFM1 CAD MCM3 MDH1 TKFC BAX VTA1 AKR7A2 GBF1 PMVK RRM2 APMAP DR1 HDGF H2AZ1 TKT CA8 HMGB3 THOC3 MYH9 DEK VBP1 SDHA ALDH3A2 RAB5C ARCN1 UCHL3 ECHS1 DENR MTA1 AP2A2 SSR4 TUBB2B RBBP5 ATG4B MAPK1 GON7 TPM3 TNPO3 OLA1 EIF3B ADD1 OGDH CWC27 HMGN5 XPO1 AK6 MYG1 FADD QARS1 PLS3 NDUFV2 CRTAP EMD PDS5A ACTL6A SHMT2 KIFBP RPS28 PGAM1 DARS1 RFC1 TST GINS1 NUP50 PRPSAP2 PPIB PTPN1 RPS29 MTHFD1 SCPEP1 ARF1 ATP5MC3 RPP30 ACYP1 EIF3H FAR1 PRKACA DCTPP1 DKC1 VPS35 CUL3 STAT1 HADHB EIF1 MCM2 RNF20 HPRT1 GORASP2 NUDT21 EIF1AY SAMHD1 ENSA KIF2A SLC16A1 PDIA6 CDK4 PFN2 CDK2 TOR1AIP2 EIF3M ZPR1 ATIC MTDH PSMC1 ANP32A PAICS GCN1 GOLT1B HSPA14 PSMB5 PCMT1 RPL4 COASY CPNE1 DDX1 MRPL40 XPOT DDT DDX6 PSMD10 AP2S1 ATAD3A CHMP1A FUS RNH1 SPTLC2 HNRNPR ATP5F1A RANBP2 CTSD COX5A PPP2R2A TMEM109 ABCF1 HSD17B11 NUP93 PSMA1 STAU1 BZW2 PSMC4 ALDH2 RFC4 NUP155 CKAP4 SUGT1 TTC4 CKAP2 BLMH SEC23A TWF2 RPL6 TRMT10C KIF11 HSD17B12 RPL31 DYNLRB2 CLTC CSNK2A1 SPTAN1 MCMBP QNG1 HMGB2 ATXN10 RPS25 ARPC5 DLAT NUP62 PCDH11X ENO2 SMC2 ACAT2 CSNK2A2 LSM12 IARS2 KPNA2 IFT27 ALDOC SEPTIN9 TCAF1 ZC3H4 RCN1 KHDRBS1 PFAS PSMA4 HNRNPDL SRSF6 RAB14 WDR77 CLNS1A PDAP1 RTN3 CHD4 PEPD GLRX3 BUD31 TMED10 PSME3IP1 LYPLA2 KYAT3 CTNNA1 IMPA1 EIF3K CAP1 RPRD1A CPT2 NMT1 PYGL CAMK2D VPS26A PTPA DNAJB1 PDCD10 XRCC6 GART ADSS2 MTHFD2 METAP2 ACTN2 NAXE MAPK14 MSH6 APEX1 RO60 EXOSC9 EIF5B LDHB CTNNB1 DYNC1LI1 TSFM AIMP1 MAPRE1 MAGT1 AAGAB P4HA1 HEATR3 NDUFA8 ATP6V1B2 ESD C1QBP ZRANB2 ECI2 NDUFB10 CSTF2 ARL6IP5 DLST RBM4 PRRC1 GYG1 MRPL17 RALA P3H1 SRSF5 SEPTIN2 TSLIG3B EIF3G CALM1 PEX19 GEMIN6 MAD2L1 MTHFD1L RRBP1 LONP1 FEN1 ABRACL AKAP12 NDUFS2 SNX3 SENP3 VAMP7 EEF1G SEC13 RAP1B HBS1L ACTR1A DYNC1H1 RPL8 DDX39B LAP3 DBNL CKAP5 PSMD11 PFKL GLUL ORC2 KRT9 GIGYF2 SPAG9 CNN3 EIF4A1 CKB GTPBP4 UMPS CNP NCLN MSH2 SEC63 CCT8 PPIE BLVRA LIMA1 CALR ZNF326 GOT1 EPRS1 ATP6V1H PBDC1 FASTKD4 RPL24 PSMD1 PSMB3 PAFAH1B2 MRPS35 ERH RBMX VAC14 ZNF207 G3BP1 EEF2 EIF4B HNRNPA0 KARS1 PICALM SUB1 CS TBC1D15 TIPRL PDCD6IP SIN3A PSMD9 PHAX TRMT6 NAE1 HDDC2 LAMP2 SRSF7 ALDH9A1 NDUFA9 ACO2 CLASP1 HMGCS1 SLC38A2 GLUD1 ANXA4 SEC31A ACTC1 FLOT1 RFC2 MRPS31 BCAP31 PSMD14 DDX39A GMFB SEPTIN7 SRPRB PDE12 PITPNB IFT25 ETF1 ETFA OXSR1 EEF1D NDUFAF4 SLC25A11 MRPL49 KRT2 RING1 COTL1 MAP4 POLE3 PFDN2 CCAR2 TECR UPF1 MT-ATP6 EFHD2 FHL1 TNPO2 GSPT1 UBE2N CYB5R3 SPC24 EPS15L1 PDIA3 GMPPB ELAVL1 LYPLA1 SNRPE IMMT RPS14 TSPAN6 PSMC5 PSMA7 SRSF3 HACD3 ALDH1B1 ANXA2 MDH2 RAB1B ALYREF PCBP1 ARPC2 TCEA1 SCAF8 EMC3 HNRNPH2 NDUFS8 APRT DRAP1 SNRNP200 CLINT1 LYAR HARS1 SEPTIN11 ARL3 PRAF2 SNRPB HSP90B1 PPP2R1B RPS3A TPD52L2 NUCB2 POGLUT3 SERPINB6 RPS27A PTCD3 UCHL5 JMJD6 ACTN4 POLR2J POLD1 EYA3 TRAM1 PEBP1 UCK2 LTV1 PRRC2C IPO8 HNRNPH3 MAT2B CCT7 EXOSC2 EHD1 NME1 SNRPA1 ARL8B EDF1 PYGB SFXN1 GSTM3 DBI UQCRC2 CDC5L RPA2 PSMB7 ARIH1 PIN4 GSTO1 NUDC RPL34 RPL5 UCHL1 MYL12B MCM5 DNM2 RPL30 BCAT2 DDX42 GATAD2A RPS3 YWHAE YWHAZ PCBP2 FLII CHERP GCSH PPP3CA VKORC1L1 PSMA2 UBA3 SNX1 MT-ND2 SMC1A PARP1 NAP1L1 NAT10 NT5DC1 HDAC1 VDAC2 AIMP2 RPS23 TAGLN2 ENOPH1 PELP1 GRB2 ACAA1 ARPC1A RFC5 RCN2 FKBP4 PRPS1 COPS7A NDUFA10 SEC24C NDUFB9 CAB39 EMC2 RPS6 TMED5 TOP1 PPA2 RPLP0 RAB21 PLPBP RBX1 LAMP1 AP3D1 VPS29 PABPN1 PRDX5 FKBP8 RPS6KA1 TSLIG1 AHCYL1 ST13 PRKAA1 PNO1 PPP5C HSPA8 RPS27 PKN2 ATP2A2 RSL1D1 PSMB4 ATP1B3 DNAJA2 CRKL PPP4C PPP2R1A DNAJB11 NDUFA5 ALDH16A1 H1-10 SEPHS1 NUP160 TBCD COPZ1 MCM4 LDHA SNRPA HCFC1 DUT LAMTOR5 SBDS UBA6 MRPL41 SLC25A1 ALDH18A1 PGK1 ACSL3 ZW10 SYNCRIP GOLPH3 AGK ZC3HAV1 PSME1 HYOU1 ARF4 COX7A2 PSMA6 NARS1 LGMN PPP1CC TK1 UBTF SRRT FASN EIF3I RIF1 STAG2 PDCD5 MTAP CPSF7 BCLAF1 DDX3X PSMD2 RPS10 TIMM44 TRIM28 MRTO4 SRI UBE2L3 IRS4 JAGN1 WDR82 PSMC6 NDUFA11 CARS1 DCPH1 PBK PPM1G LMAN1 FSCN1 CCT2 PLIN3 COA6 WDR1 CAST PCNP GAPVD1 VDAC3 PHKB CTTN CFDP1 HNRNPA1L3 TIGAR BTF3L4 LIG1 SPCS3 AMOT KRT10 PSMD4 HACL2 NUDT1 DHRS7 NUP133 CDK1 DAP3 PPME1 GSTM2
Column: oc4c00967_si_001.xlsx-Table_S3-Table_S3_The_heavy-to-light_ratio_fold_change_and_calculated_P-value_for_protein_candidates_detected_in_the_SILAC_proteomics

Genes (165): HMBS ACAT1 CNOT1 NUDT16 DDB1 PRPF8 SIN3A ENO2 TPR SNRPA LGMN SF3B1 XRCC5 RAB2A IPO7 HMGB3 KIF11 VPS35 PDS5A AIMP2 IQGAP1 KRT9 TARDBP HADHB EIF4G2 ACTN2 NHERF1 UBE2O DDX6 ERO1A NUP54 VARS1 SORD UBE2L3 AGPS TIGAR ABCE1 IPO11 EIF3M SLC1A5 IDE GMPS ZPR1 SMC3 PSPC1 PPIH RABGEF1 FAR1 ECPAS ELP1 EIF3D CHD4 EIF2A ZMPSTE24 ASNSD1 CSNK2A2 UBQLN2 HADH NUP37 PELP1 CYRIB HDGF MRPS35 ASNS DBN1 PSMD2 ALDH7A1 PICALM EIF3J DLST USP7 SEC23IP PPP1R8 DPP3 IRS4 DIS3 PSMC2 SRP68 MSH2 GTF3C3 PSMD1 SNRNP200 NUP107 RANBP2 SLC38A2 CTNND1 XPNPEP1 AGK MTHFD2 TRMT6 UBQLN1 TFRC IDH2 EIF3A MARCKS MYH10 GANAB ERLEC1 MTX2 PRXL2A RTN4 FLNA MSH6 CAST EIF3C ACADM XPO5 KIFBP PSMC6 PPP2R1B NDRG1 PAFAH1B2 DAZAP1 PGM2 MYH9 EXOSC10 FH SUMF2 SPAG9 GSTM3 YARS1 PRRC2C NUP133 DNAJC7 BCCIP RANBP3 PSMD3 P4HA1 HIGD1A EPS15L1 IMPA1 CAPNS1 OXSR1 CALD1 TSFM ETFB USP9X HMGN5 PABPN1 SUGT1 GON7 GARS1 MAPK1 HNRNPAB CLUH SMARCC1 PRPF40A MYBBP1A ALB CYB5B STIP1 PPAT GLS GSTM2 RRM1 RDX DNMT1 IARS2 TIAL1 KIF2A DDX46 NUP155 COPB2 TMPO PCMT1
Column: oc4c00967_si_001.xlsx-Table_S4-Table_S4_Predicted_slippery_sequence_s_and_MFE_value_s_of_the_164_overlapping_genes

Genes (9): SCAMP3 DHRS7 RPL22 QNG1 CYB5A TRMT112 UBE2V1 MRPL41 PFDN4
Column: oc4c00967_si_003.pdf-0-Protein_name; oc4c00967_si_004.pdf-0-Protein_name

Paper: PMC11503486
